Gene lists read by software from the paper's tables and supplementary files (Rummagene). Names were converted to human gene symbols, whatever the organism studied; row order is not kept.

Genes (4): MAPK14 MAPK9 MAPK1 MAPK8
Column: fimmu-13-849512.nxml--Name
Caption: siRNA (scrambled siRNA, all from Life Technologies, Thermo Fisher Scientific, Carlsbad, CA, USA) ( **Table 1**)  The siRNA sequence of MAPK for transfectionMAPK2MAPK1MAPK8MAPK9MAPK14Negative Control #1

Paper: PMC8957798
